Paper: PMC6130914
Source: Rummagene, which extracts columns of genes from supplementary tables. Genes are given as human symbols even where the study used another organism, and not in the table's order.

Column: NIHMS963874-supplement-Sup_Table_3.xlsx-Sheet1-Tr1_and_Cancer
Caption: Methods; **Supplementary Information Table 3**
Genes (120): ABCB9, ADAM8, ADAM9, ADGRG5, ANXA2, AQP9, AS3MT, BNIP3, C1QL3, CALCB, CALHM6, CAMKK2, CASP4, CASTOR1, CCNB1, CDK5R1, CDK6, CIAPIN1, COPZ2, CREB3L2, CSF1, CTSD, CXCL10, CXCR4, DAPL1, DAXX, DENND3, DHCR24, DUSP16, EGLN3, EGR3, EMB, EMILIN2, ENC1, ENO3, EPCAM, EVA1B, EXO1, FILIP1, GALC, GBP2, GEM, GPR18, GSTM5, HAVCR2, ID3, IGF2BP2, IL1R2, IL2RA, IL7R, IRF6, ITIH5, KBTBD8, KLF10, KLHL6, KLRD1, LANCL3, LITAF, LPAR3, LPIN1, LPXN, MTAP, MXI1, MYO10, NDRG1, OCIAD2, PADI2, PARP9, PDE4B, PDPN, PENK, PGS1, PHACTR2, PIWIL2, PKP2, PLEKHF1, PLTP, PMEPA1, PPP1R3B, PRDM1, PRF1, PROCR, PTER, RBPJ, RIPOR2, RTP4, SATB1, SDCBP2, SELL, SEMA4B, SEMA4C, SEMA4F, SERPINB9, SERPINE2, SH3BGRL, SH3BP5, SLAMF6, SLC2A3, SLC39A14, SMAD3, SOCS1, SOCS3, SPATS2, SPP1, SRGAP3, SRXN1, ST3GAL6, ST6GAL1, STAT5A, STYK1, SYTL3, TBX21, TG, TMCC3, TOP1MT, TRPC1, TWSG1, VMP1, WDFY1, ZBTB32

Column: NIHMS963874-supplement-Sup_Table_3.xlsx-Sheet1-Tr1_not_in_cancer
Caption: Methods; **Supplementary Information Table 3**
Genes (102): ACADL, ACVRL1, AHR, ALCAM, ARID5A, ATF3, ATF6, BATF, BATF3, BCL2, BCL2L11, BCL3, CCR5, CEBPB, CH25H, CHD7, CREM, DDR1, DNTT, ERO1A, ETS1, ETV6, FLI1, FOSL2, FZD7, GATA3, GATM, GBE1, GFI1, GSN, GTF3C5, GZMA, GZMB, HIF1A, HLX, HOPX, ID2, IER3, IFITM3, IL10, IL10RA, IL12RB1, IL12RB2, IL17RA, IL21, IL21R, IL2RB, IL6ST, IMPA2, IRF1, IRF4, IRF7, IRF8, IRF9, JUN, JUNB, KAT6B, KLF6, KLF7, KLRC1, KLRK1, LAG3, LAMP2, LGALS3, LILRB4, MAFF, MLLT6, MYD88, NFE2L2, NFIL3, NFYB, NKG7, NOTCH1, P4HA1, PLAC8, PML, PSTPIP1, PTPN1, PYGL, RAB33A, RUNX1, SAP30, SELENBP1, SELP, SEMA4D, SEMA7A, SERPINB5, SERPINF1, SERTAD1, SGK1, SIGIRR, SLC7A3, SP4, STAT1, STAT3, STAT4, TGFB3, TGM1, TLE6, TMEM35A, TULP4, ZNF18

Column: NIHMS963874-supplement-Sup_Table_3.xlsx-Sheet1-Cancer_not_in_Tr1
Caption: Methods; **Supplementary Information Table 3**
Genes (98): ADGRG1, AFF3, ALOX5, ARF4, ARHGEF18, ARHGEF3, ARNT2, ATP2B2, BHLHE40, CCRL2, CD244, CD7, CDKN2B, CHD3, DEPDC1, DGKA, DUSP3, DUSP4, ELK3, EPAS1, ETV5, FASLG, FGF13, FOXO1, FOXP1, GABRR1, GLDC, GPD2, GSTK1, GYPC, HEMGN, IFIT1, IFIT3, IKBKB, IL36R, IL6R, ITGB7, KLHL30, LEF1, LTF, MDFIC, MGAT3, MSRB3, NCAM1, NCOR2, NFATC1, NR4A2, NRN1, NSL1, OSBPL3, OSGIN1, PABPC1L, PBX3, PDCD1, PHC2, PIK3R5, PIM2, PKD1, PKD2, PLSCR1, PPP1R13B, PRICKLE1, RAI1, RAPH1, RASA3, RASD2, RECK, REM2, RERE, RGS10, RIPPLY3, RXRA, SLC16A11, SLC16A4, SLC22A15, SLC39A8, SPIN4, SPRY2, SSBP2, STIM2, TCF12, TCF7, TLE4, TLR1, TMEM119, TMEM171, TMPRSS6, TNFRSF4, TNFSF8, TOX, TRPS1, UBASH3B, UHRF2, WDR59, YEATS2, ZEB1, ZFP1, ZSCAN12

Column: NIHMS963874-supplement-Sup_Table_3.xlsx-Sheet1-Other
Caption: Methods; **Supplementary Information Table 3**
Genes (23): BTLA, CCL4, CCL5, CCR4, CCR5, CCR7, CCR8, CD160, CD200, CD226, CTLA4, CXCR3, ICOS, IL2, IL23R, IL27RA, IL33, KLRD1, NR3C1, TIGIT, TNFRSF14, TNFRSF18, TNFRSF9

Column: NIHMS963874-supplement-Sup_Table_4.xlsx-all_cell_surface_and_cytokines-Gene
Caption: **Supplementary Information Table 4**
Genes (871): AAMP, ABCA1, ABCG1, ABCG2, ACE, ACE2, ACHE, ACKR1, ACVR1B, ACVR2A, ACVR2B, ACVRL1, ADA, ADAM10, ADAM17, ADAM2, ADAM8, ADAM9, ADAMTS20, ADAMTS7, ADCYAP1, ADCYAP1R1, ADGRA2, ADGRA3, ADGRE1, ADGRF5, ADGRG1, ADGRG3, ADGRV1, ADIPOQ, ADRB1, AGRN, AGTRAP, AIMP1, AIPL1, ALCAM, AMBP, AMELX, AMN, AMOT, ANGPTL3, ANPEP, ANXA5, ANXA9, AOC3, APOA4, APOC2, APOD, APOE, APOH, APP, AQP11, AQP4, AREG, ARHGEF5, ARNT2, ARSA, ART1, ASTN1, ATP5F1B, ATP5IF1, ATP6AP2, AXL, B2M, B4GALT1, BACE1, BACE2, BCAM, BCHE, BGN, BMP1, BMP10, BMP15, BMP2, BMP3, BMP4, BMP5, BMP6, BMP7, BMP8A, BMP8B, BMPR1A, BMPR2, BOC, BSG, BST2, BTLA, C1QBP, C1QTNF4, C1QTNF7, C3AR1, C5AR1, C8A, C8B, C8G, CALCA, CALR, CAP1, CAPN5, CASR, CAST, CAV2, CAV3, CCL1, CCL11, CCL17, CCL19, CCL2, CCL20, CCL22, CCL24, CCL25, CCL26, CCL28, CCL3, CCL4, CCL5, CCL7, CCL8, CCND2, CCR1, CCR2, CCR4, CCR5, CCR6, CCR7, CCR8, CCRL2, CD14, CD151, CD160, CD163, CD164, CD19, CD2, CD200, CD200R1, CD22, CD226, CD24, CD244, CD247, CD248, CD27, CD274, CD276, CD28, CD2AP, CD2BP2, CD302, CD320, CD33, CD34, CD36, CD37, CD38, CD3D, CD3E, CD3G, CD4, CD40, CD40LG, CD44, CD46, CD47, CD48, CD5, CD52, CD53, CD55, CD5L, CD6, CD68, CD69, CD7, CD70, CD72, CD74, CD79B, CD80, CD81, CD82, CD83, CD84, CD86, CD8A, CD8B, CD9, CD93, CD96, CD99, CD99L2, CDH1, CDH13, CDH5, CDON, CEL, CEP290, CER1, CFI, CFTR, CHRNA1, CHRNA4, CHRNA7, CHRNB2, CHST4, CIITA, CKLF, CLCF1, CLEC2D, CLEC5A, CLEC7A, CLIC4, CLPTM1, CMTM3, CMTM4, CMTM5, CMTM6, CMTM7, CMTM8, CNP, CNRIP1, CNTF, CNTN2, CNTNAP2, COL25A1, COL6A2, CORIN, CORO1A, CR1L, CR2, CRHR2, CRIPTO, CRLF1, CRYAB, CSF1, CSF1R, CSF2, CSF3, CSF3R, CST8, CTF1, CTLA4, CTRB1, CTSB, CTSD, CTSL, CX3CL1, CX3CR1, CXADR, CXCL1, CXCL10, CXCL11, CXCL12, CXCL13, CXCL14, CXCL16, CXCL2, CXCL3, CXCL5, CXCL9, CXCR2, CXCR3, CXCR4, CXCR5, CXCR6, CYSLTR2, DCBLD2, DDR1, DLK1, DPP4, DSCAML1, EBAG9, EBI3, ECE1, EDN1, EDN2, EDN3, EDNRB, EFNA5, EGF, EGFR, ENG, ENOX2, ENPEP, ENPP1, ENTPD1, ENTPD5, ENTPD6, EPCAM, EPHA4, EPHA5, EPHB4, EPHB6, EPS8, ERP29, ERP44, EZR, F11, F2R, F3, F5, F7, FAM3B, FAS, FASLG, FBLN1, FBLN5, FCER1A, FCER1G, FCGR1A, FCGR2B, FERMT2, FERMT3, FGA, FGB, FGF10, FGF2, FGF22, FGF8, FGFBP1, FGFR2, FGFR3, FGG, FLOT2, FLT1, FLT3, FLT3LG, FN1, FOLR1, FOLR2, FPR2, FSHR, FURIN, FUT4, FZD1, FZD10, FZD4, FZD5, FZD9, GAB2, GABARAPL1, GABBR1, GABRR1, GAS6, GCNT1, GDF1, GDF10, GDF11, GDF15, GDF2, GDF3, GDF5, GDF6, GDF7, GDF9, GDI2, GFRA2, GHR, GHRHR, GHSR, GLRA1, GLRB, GOLPH3, GP1BA, GPC4, GPIHBP1, GPLD1, GPM6A, GPR160, GPR162, GPR174, GPR65, GPR84, GPRC6A, GRAMD2A, GREM1, GREM2, GRIA1, GRIN1, GRIN2A, GRK5, GRN, GSS, GYPA, GYPC, HAVCR2, HBEGF, HCST, HEG1, HHIP, HJV, HM13, HMGB1, HMMR, HNRNPU, HPN, HPX, HRH1, HSP90AA1, HSP90AB1, HSPA2, HSPA5, HSPA8, HSPA9, HSPB1, HSPD1, HYAL2, HYAL4, IAPP, ICAM1, ICAM2, ICAM4, ICOS, ICOSLG, IDE, IDO1, IFITM1, IFITM3, IFNA1, IFNA13, IFNA14, IFNA2, IFNA4, IFNA5, IFNA6, IFNA7, IFNAR1, IFNB1, IFNE, IFNG, IFNGR1, IFNK, IFNL2, IFNL3, IGF2R, IGLL1, IGSF8, IL10, IL10RA, IL11, IL12A, IL12B, IL12RB1, IL12RB2, IL13, IL13RA1, IL15, IL15RA, IL16, IL17A, IL17B, IL17C, IL17D, IL17F, IL17RA, IL17RB, IL18, IL18BP, IL18R1, IL18RAP, IL19, IL1A, IL1B, IL1R1, IL1R2, IL1RN, IL2, IL20, IL21, IL21R, IL22, IL23A, IL24, IL25, IL27, IL27RA, IL2RA, IL2RB, IL2RG, IL3, IL31, IL33, IL33R, IL34, IL36A, IL36B, IL36G, IL36RN, IL38, IL4, IL4R, IL5, IL5RA, IL6, IL6R, IL6ST, IL7, IL7R, IL9, INHBA, INTU, IRAK1BP1, IRAK2, ISG20, ISLR2, ITGA1, ITGA2, ITGA2B, ITGA3, ITGA4, ITGA5, ITGA6, ITGA7, ITGA9, ITGAE, ITGAL, ITGAM, ITGAV, ITGAX, ITGB1, ITGB2, ITGB3, ITGB4, ITGB7, JAM3, JAML, KCND2, KCNE1, KCNE2, KCNH5, KCNJ3, KCNMA1, KDR, KISS1R, KIT, KLHL20, KLKB1, KLRC1, KLRC2, KLRC3, KLRD1, KLRK1, L1CAM, LAG3, LAMP1, LAMP2, LAP3, LAYN, LBP, LDLR, LEFTY1, LEFTY2, LEP, LGALS1, LIF, LILRB4, LPAR1, LPAR2, LPAR3, LPL, LRP1, LRP6, LRPAP1, LSM1, LTA, LTB, LY6D, LY6E, LY6S, LY75, LY9, LYST, M6PR, MCAM, MFGE8, MIF, MME, MMP8, MPP3, MRC1, MRC2, MS4A1, MS4A2, MSLN, MSN, MSR1, MSTN, MUC1, MUC16, MYO9B, MYOC, NAMPT, NCAM1, NCKAP1L, NCOR2, NDP, NECTIN2, NECTIN3, NFAM1, NID2, NLGN1, NLGN2, NODAL, NOTCH1, NOTCH2, NOTCH4, NR3C1, NR4A2, NRP1, NRXN1, NT5E, NTRK1, NTRK2, NUP85, OCLN, OGN, OLFM1, OLFM4, OLR1, OSM, P2RX2, P2RX7, P2RY12, P4HB, PAM, PAQR3, PAQR4, PCSK6, PCSK9, PDCD1, PDCD1LG2, PDE4B, PDE4D, PDGFA, PDGFB, PDGFC, PDGFRA, PDGFRB, PDIA3, PDIA4, PDLIM2, PDPN, PEAR1, PEBP1, PECAM1, PEMT, PF4, PGLYRP1, PGP, PGRMC1, PIGQ, PKD2L1, PLA2G1B, PLA2G2A, PLA2G5, PLA2R1, PLAT, PLAU, PLAUR, PLG, PLXNC1, PODXL2, POLR1G, POMC, PPBP, PPFIA2, PRKCA, PRNP, PROCR, PROM1, PRR3, PSEN1, PSEN2, PSTPIP1, PTGDS, PTGER2, PTGFRN, PTPN11, PTPN3, PTPRC, PTPRCAP, PTPRG, PTPRJ, PTPRK, PTPRO, PTPRR, PTPRT, PTPRU, PVR, RAC1, RALA, RAMP1, RAMP2, RAPSN, RC3H2, REEP2, REEP4, REG4, RGMA, ROBO1, ROBO2, ROBO4, ROCK1, RPL13A, RPS19, RPS6KB1, RSPO2, RTN4R, RTN4RL1, RTN4RL2, RYK, S100A8, S100A9, S1PR1, SBDS, SCARA5, SCARB1, SCARB2, SCG2, SCGB3A1, SCN5A, SCNN1A, SCNN1B, SCNN1G, SCO1, SCUBE1, SCUBE3, SDC1, SDC4, SELE, SELL, SELP, SELPLG, SEMA4D, SEMA7A, SERPINA5, SERPINB10, SERPINC1, SERPINE2, SERPINE3, SERPINF2, SERPINI2, SEZ6, SFRP1, SFRP4, SHH, SIVA1, SLAMF1, SLAMF7, SLC11A2, SLC1A3, SLC2A4, SLC34A1, SLC37A4, SLC3A2, SLC44A1, SLC46A2, SLC6A1, SLC6A2, SLIT2, SLURP1, SMPD1, SORT1, SP1, SPAM1, SPN, SPOCK3, SPP1, STAB2, STK10, STRC, STX2, STX4, SULF1, SULF2, SYK, SYNJ2BP, TACR1, TEK, TFF1, TFF2, TFRC, TGFA, TGFB1, TGFB2, TGFB3, TGFBR2, TGFBR3, THBD, THBS1, THPO, THSD1, THY1, TIGIT, TIMP2, TIRAP, TJP1, TLN1, TLR1, TLR2, TLR3, TLR4, TMC1, TMEM102, TMEM123, TMX3, TNF, TNFRSF10B, TNFRSF11A, TNFRSF12A, TNFRSF13B, TNFRSF13C, TNFRSF14, TNFRSF18, TNFRSF1A, TNFRSF4, TNFRSF8, TNFRSF9, TNFSF10, TNFSF11, TNFSF12, TNFSF13, TNFSF13B, TNFSF14, TNFSF15, TNFSF18, TNFSF4, TNFSF8, TNFSF9, TNIP1, TNN, TNR, TRAF3, TREM2, TREML1, TREML2, TRIP10, TRPC1, TRPC4, TRPM4, TRPM8, TRPV1, TRPV2, TRPV4, TSLP, TSPAN32, UCMA, ULBP1, UMODL1, UNC5D, USP14, VCAM1, VEGFA, VLDLR, VPREB1, VTCN1, VWF, WFDC1, WNT1, WNT2, WNT3A, WNT4, WNT5A, WNT5B, WNT6, WNT7A, WNT7B, WNT9A, XCL1, XPOT

Column: NIHMS963874-supplement-Sup_Table_1.xlsx-Table_S1-Ab
Caption: Fig. 1a, bottom, **Supplementary Table Information 1**
Genes (13): BTLA, CD160, CD200, CD226, CD4, CTLA4, HAVCR2, ICOS, SLAMF6, TIGIT, TNFRSF14, TNFRSF18, TNFRSF4

Column: NIHMS963874-supplement-Sup_Table_2.xlsx-IL27_module_allgenes-Gene
Caption: **Supplementary Information Table 2**
Genes (245): ABCA1, ABCB9, ACADL, ADAM19, ADAM8, ADAM9, AGPAT3, AHNAK, AHR, ALCAM, ALDOC, ANXA2, ANXA3, APLP1, ARHGAP18, ARL5A, ARMCX3, ASB2, ATF6, ATP6V0D2, AUH, BCL2L15, BNIP3, C3, CCR2, CCR5, CD68, CD93, CDH17, CDK6, CELA1, CERCAM, CHAC1, CHIT1, CHST11, CHST2, CLIP3, COPZ2, CREB3L2, CTSA, CXCL10, CYSLTR1, CYSLTR2, DAPK2, DCLK1, DDR1, DHX58, DST, EAF2, EGLN3, ELMO2, EMILIN2, EMP1, ENPP2, ENTPD1, ERN1, ERO1A, ETS1, ETV6, EVA1B, FAM20A, FFAR2, FGL2, FILIP1, FLOT1, FNDC3A, FRMD4B, GABARAPL1, GADD45G, GALC, GATM, GBE1, GBP3, GBP6, GCNT1, GEM, GEMIN8, GGTA1, GIMAP7, GJA1, GLRX, GMFG, GNB5, GOLGA7, GPM6B, GPR65, GPT2, GSTM1, GZMB, HAVCR2, HEXB, HHAT, HHEX, HIF1A, HOPX, HPSE, ID2, IER3, IFIH1, IFITM1, IFITM3, IGF2BP2, IL10, IL10RA, IL12RB1, IL13RA1, IL1R1, IL1R2, IL21, IL2RA, IL2RB, IL33, IL6ST, IMPA2, INHBA, IRF1, IRF4, IRF8, IRF9, ISG15, ISG20, KAT6B, KCTD11, KLF10, KLRC2, KLRD1, KSR1, LAG3, LAMP2, LAT2, LGALS3, LGALS3BP, LILRB4, LITAF, LPAR3, LPXN, LRRK1, LTBP3, LY75, MAF, MAP3K5, MED12L, MXI1, MYO10, NAMPT, NDRG1, NEB, NEDD4, NEK6, NFIA, NFIL3, NIBAN2, NKG7, NXPE3, OAS2, OCIAD2, OIT3, OLFM1, OSR2, OVOL2, PADI2, PARP14, PDPN, PGLYRP1, PHACTR2, PIK3AP1, PIWIL2, PKP2, PLAC8, PLEKHF1, PLEKHO2, PLOD2, PLPP2, PPME1, PPP1R3B, PRDM1, PREX1, PRF1, PROCR, PRSS2, PTPN3, PYGL, RAB11FIP5, RAB27A, RAB31, RBP1, RGS1, RHOC, RHOQ, RIPK3, RIPOR2, RORC, RUNX2, S100A4, S100A6, SDC1, SDC4, SDCBP2, SEC24D, SELENOM, SELP, SERPINB9, SKAP2, SLAMF7, SLC2A3, SLC39A14, SLC41A2, SLC4A11, SLC66A3, SLC7A3, SNX10, SPATS2, SPECC1, SPP1, SQOR, SRGAP3, STAT1, STAT3, STOM, STYK1, SYT11, TBX21, TCP11L2, TGFB3, TIGIT, TIMP1, TMCC3, TMEM163, TNFRSF8, TNFSF9, TPBG, TPD52, TRIB3, TTC39B, TTC39C, TUBB6, TULP4, UPP1, USP18, VIM, VLDLR, VMP1, WDR54, ZBP1, ZEB2
